Paper: PMC11327092
Gene lists read by software from the paper's tables and supplementary files (Rummagene). Names were converted to human gene symbols, whatever the organism studied; row order is not kept.

Column: Table_1.XLSX-Table_S1-Unnamed_1
Genes (125): ACVR1B ANG ANGPT1 ANGPTL4 AREG AXL BEX3 BMP2 BMP6 C3 CCL1 CCL13 CCL16 CCL2 CCL20 CCL24 CCL26 CCL3 CCL3L1 CCL4 CCL5 CCL7 CCL8 CD55 CD9 CSF1 CSF2 CSF2RB CST4 CTNNB1 CTSB CXCL1 CXCL10 CXCL12 CXCL16 CXCL2 CXCL3 CXCL8 CXCR2 DKK1 EDN1 EGF EGFR EREG ESM1 ETS2 FAS FGF1 FGF2 FGF7 GDF15 GEM GMFG HGF HMGB1 ICAM1 ICAM3 IGF1 IGFBP1 IGFBP2 IGFBP3 IGFBP4 IGFBP5 IGFBP6 IGFBP7 IL10 IL13 IL15 IL18 IL1A IL1B IL2 IL32 IL6 IL6ST IL7 INHA IQGAP2 ITGA2 ITPKA JUN KITLG LCP1 MIF MMP1 MMP10 MMP12 MMP13 MMP14 MMP2 MMP3 MMP9 NAP1L4 NRG1 PAPPA PECAM1 PGF PIGF PLAT PLAU PLAUR PTBP1 PTGER2 PTGES RPS6KA5 SCAMP4 SELPLG SEMA3F SERPINB4 SERPINE1 SERPINE2 SPP1 SPX TIMP2 TNF TNFRSF10C TNFRSF11B TNFRSF1A TNFRSF1B TUBGCP2 VEGFA VEGFC VGF WNT16 WNT2

Column: Table_1.XLSX-Table_S2-Unnamed_1
Genes (103): ACVR1B ANG ANGPT1 ANGPTL4 AREG AXL BMP2 BMP6 CCL1 CCL13 CCL16 CCL2 CCL20 CCL24 CCL26 CCL3 CCL3L1 CCL5 CCL7 CCL8 CD55 CD9 CSF1 CSF2 CSF2RB CST4 CTNNB1 CTSB CXCL1 CXCL10 CXCL12 CXCL16 CXCL8 DKK1 EDN1 EGF EGFR EREG ESM1 ETS2 FAS FGF1 FGF2 FGF7 GDF15 GEM GMFG HGF HMGB1 ICAM1 ICAM3 IGF1 IGFBP1 IGFBP2 IGFBP3 IGFBP4 IGFBP5 IGFBP6 IGFBP7 IL10 IL13 IL15 IL18 IL1A IL1B IL2 IL32 IL6 IL6ST IL7 ITGA2 ITPKA JUN KITLG LCP1 MIF MMP1 MMP10 MMP12 MMP13 MMP14 MMP2 MMP3 MMP9 NAP1L4 PAPPA PECAM1 PGF PLAT PLAU PLAUR SELPLG SERPINB4 SERPINE1 SERPINE2 SPP1 TIMP2 TNF TNFRSF11B TNFRSF1A TNFRSF1B VEGFA VEGFC

Column: Table_1.XLSX-Table_S3-Unnamed_1
Genes (102): ACVR1B ANG ANGPT1 ANGPTL4 AREG AXL BMP2 BMP6 CCL1 CCL13 CCL16 CCL2 CCL20 CCL24 CCL26 CCL3 CCL3L1 CCL5 CCL7 CCL8 CD55 CD9 CSF1 CSF2 CSF2RB CST4 CTNNB1 CTSB CXCL1 CXCL10 CXCL12 CXCL16 CXCL8 DKK1 EDN1 EGF EGFR EREG ESM1 ETS2 FAS FGF1 FGF2 FGF7 GDF15 GEM GMFG HGF HMGB1 ICAM1 ICAM3 IGF1 IGFBP1 IGFBP2 IGFBP3 IGFBP4 IGFBP5 IGFBP6 IGFBP7 IL10 IL13 IL15 IL18 IL1A IL1B IL2 IL32 IL6 IL6ST IL7 ITGA2 ITPKA JUN KITLG LCP1 MIF MMP1 MMP10 MMP12 MMP13 MMP14 MMP2 MMP3 MMP9 NAP1L4 PAPPA PECAM1 PGF PLAT PLAU PLAUR SELPLG SERPINB4 SERPINE1 SERPINE2 SPP1 TIMP2 TNF TNFRSF11B TNFRSF1A TNFRSF1B VEGFC
